Paper: PMC9017899
Gene lists read by software from the paper's tables and supplementary files (Rummagene). Names were converted to human gene symbols, whatever the organism studied; row order is not kept.

Column: pmed.1003960.s005.docx-0-
Caption: were searched as was grey literature, including OpenGrey. Detailed search strategies are included in **S5 File**  Search strategies by database.(DOCX)  Click here for additional data file
Genes (17): RPS21, RPS13, RPS20, RPS18, RPS16, RPS5, RPS15, RPS23, RPS26, RPS27, RPS28, RPS17, RPS29, RPS24, RPS25, RPS19, PSMD1
